Gene lists read by software from the paper's tables and supplementary files (Rummagene). Names were converted to human gene symbols, whatever the organism studied; row order is not kept.

Genes (39): AQP1, BCL6, BHLHE40, CGA, CRH, CYP11A1, EBI3, ENG, EZR, F5, FLT1, FSTL3, HEXB, HSD17B1, HTRA1, HTRA4, IGFBP1, INHA, INHBA, KRT19, LEP, LHB, NECTIN4, PAPPA2, PGF, PHYHIP, PLEC, RDH13, SASH1, SEMA4C, SIGLEC6, SLCO2A1, SOD1, SPAG4, SPP1, TNFSF10, TREM1, VEGFA, VIM
Column: pone.0132468.s004.xlsx-comparison-Unnamed_0
Caption: shows that most of the literature-based genes are also included in the 388-gene signature (**S2 Table**)  Comparison of current 388-gene meta-signature with previously generated 40-gene meta-signature.(XLSX)  Click here for additional data file

Genes (386): A2M, ABAT, ABCD3, ABCG1, ABHD4, ACVRL1, ADAM12, ADAMTS3, ADAMTSL3, ADCY7, AFF3, AGPAT5, AGTR1, ANK3, APH1B, APMAP, APPBP2, AQP1, ARHGAP17, ARHGEF16, ARHGEF4, ARID3A, ARID5B, ARL4C, ARL5A, ARNT2, ARPC5, ASAP2, ASCC1, ATP6V1D, ATXN7L1, B4GALT5, BACH1, BAIAP2L2, BASP1, BCAR3, BCAT2, BCL6, BHLHE40, BHLHE41, BNIP3L, BPGM, BTD, BTG2, C1GALT1C1, C6orf62, CA4, CASD1, CAVIN1, CBFA2T2, CCK, CCND2, CD53, CD63, CDH11, CDO1, CEBPA, CEBPB, CEP63, CHPF, CLDN1, CLDN5, CLIC3, CLMN, CNPY2, COL17A1, COL1A2, CP, CREBBP, CRH, CSNK1E, CST6, CTDSP2, CTSA, CTSC, CTSK, CXCL14, CXXC1, CYB5R1, CYP11A1, CYP26A1, CYP2J2, CYTH3, DAB2, DDA1, DEGS1, DEPP1, DGLUCY, DIO2, DNAJB4, DNAJC1, DNMT3A, DPYD, DPYSL3, DUSP1, DUSP4, DYNC2I1, DYNLL1, DYRK2, EBI3, EDEM2, ELK1, ENG, ENO1, ENPP1, ENPP2, ENTPD1, EP300, EPHB6, EPS8L1, ERLIN2, ERO1A, ESRRG, EZR, F13A1, FAM120A, FAM184A, FAM234B, FBLN5, FBN2, FCER1G, FLNB, FLT1, FN1, FOLR2, FRMD4A, FRZB, FSTL3, FURIN, FXYD3, GABARAPL1, GALE, GALNT2, GFOD2, GLA, GLRX, GNPDA1, GOT1, GPR157, GPX3, GRN, GSE1, GSN, GTF2A1, HEXB, HIGD1B, HILPDA, HK1, HK2, HMGB3, HMOX1, HOXA10, HPCAL1, HTRA1, IL1RAP, INHA, INSIG1, INSL4, IPO13, IRF3, ISG15, ITGA5, ITPR3, JHY, JUNB, JUP, KANSL2, KDM3A, KEAP1, KL, KLRD1, KRT19, KXD1, KYAT1, KYAT3, LAIR2, LAMA2, LAMA5, LANCL2, LARP1, LCP1, LEP, LEPROTL1, LHB, LHFPL2, LIMCH1, LPIN1, LRRC1, LRRC32, LRRC42, LYN, MAF, MAGEA10, MAN1C1, MAP3K8, MAP4K3, MBD2, MFAP5, MGAT1, MICAL3, MID1IP1, MIF, MIIP, MINPP1, MKNK1, MORC4, MPIG6B, MRPL34, MRPS15, MRPS30, MRTFB, MS4A4A, MSRB1, MTSS1, MTX1, MXI1, MYO9A, MYOF, NANS, NCKIPSD, NCOR2, NDEL1, NDRG1, NEBL, NEK11, NET1, NFE2L2, NLRP2, NME4, NMNAT2, NNT, NPC1, NPL, NR2C1, NR2F1, NR2F2, NRCAM, NREP, NTRK2, OBSL1, OCRL, OLAH, OLFML3, ORMDL2, P4HA1, PAAF1, PAM, PAPPA2, PARP6, PAWR, PCOLCE, PDGFC, PDLIM2, PFKFB4, PFKL, PHYHIP, PIK3CB, PKD2, PKIA, PLAAT3, PLAC1, PLEC, PLEKHA2, PLEKHA6, PLGRKT, PLIN2, PLOD2, PLPP3, POMGNT1, POP7, POSTN, PPL, PPP1R15A, PRDX6, PREP, PRKAB2, PRKCA, PRKCB, PRKD3, PROCR, PRRG1, PTPRD, PTPRR, QPCT, QPRT, RAB17, RAB25, RAC1, RANBP2, RARRES2, RASL11B, RASL12, RIMS3, RIN2, RMC1, RNF114, RNF126, RNF19A, RPP25, RUVBL2, S100A6, SASH1, SDF2L1, SDF4, SELENOP, SEMA4C, SERPINB2, SFXN3, SH2D3A, SH3BGRL, SH3GL1, SH3PXD2A, SH3TC2, SIAH1, SIGLEC6, SIK3, SKIC8, SLC16A3, SLC16A4, SLC19A3, SLC1A6, SLC20A1, SLC22A3, SLC23A2, SLC25A4, SLC27A2, SLC2A1, SLC2A3, SLC38A1, SLC4A3, SLCO2A1, SLCO4A1, SMARCA1, SMPDL3A, SNX17, SOCS2, SOD1, SPAG4, SPP1, SPTLC3, SREBF1, SSR1, STC2, STS, SYDE1, TACC2, TBC1D22A, TFAP2A, TGFBR3, THSD4, TKT, TLE4, TMEM131, TMEM140, TMEM168, TMEM45A, TMT1A, TPBG, TPI1, TRAF3, TRAK1, TREM1, TRIM14, TRIM24, TRPV6, TSLIG2, TTC23, TXK, USP9X, VAV3, VEGFA, VWA1, VWA5A, WDR55, WFS1, WLS, XPO4, ZC2HC1A, ZCCHC2, ZEB2, ZMAT3, ZMIZ1, ZMYND8, ZNF175, ZNF185, ZNF350
Column: pone.0132468.s006.xlsx-barcode_zscore-Gene_Symbol
Caption: a microarray data set including 1st and 2nd trimester placentas [35]. As shown in **S4 Table**  Expression of meta-signature genes in placentas of different gestational ages.Indicated microarray samples were analyzed by the Gene Expression Barcode 3.0 and the resulting z-scores are shown. The z-score is the number of standard deviations above the mean expression signal of the unexpressed null distribution. An average z-score of ≥ 3 for a gene-specific probe has been labeled as being expressed in that trimester.(XLSX)  Click here for additional data file

Genes (387): A2M, ABAT, ABCD3, ABCG1, ABHD4, ACVRL1, ADAM12, ADAMTS3, ADAMTSL3, ADCY7, AFF3, AGPAT5, AGTR1, ANK3, APH1B, APMAP, APPBP2, AQP1, ARHGAP17, ARHGEF16, ARHGEF4, ARID3A, ARID5B, ARL4C, ARL5A, ARNT2, ARPC5, ASAP2, ASCC1, ATP6V1D, ATXN7L1, B4GALT5, BACH1, BAIAP2L2, BASP1, BCAR3, BCAT2, BCL6, BHLHE40, BHLHE41, BNIP3L, BPGM, BTD, BTG2, C1GALT1C1, C6orf62, CA4, CASD1, CAVIN1, CBFA2T2, CCK, CCND2, CD53, CD63, CDH11, CDO1, CEBPA, CEBPB, CEP63, CHPF, CLDN1, CLDN5, CLIC3, CLMN, CNPY2, COL17A1, COL1A2, CP, CREBBP, CRH, CSNK1E, CST6, CTDSP2, CTSA, CTSC, CTSK, CXCL14, CXXC1, CYB5R1, CYP11A1, CYP26A1, CYP2J2, CYTH3, DAB2, DDA1, DEGS1, DEPP1, DGLUCY, DIO2, DNAJB4, DNAJC1, DNMT3A, DPYD, DPYSL3, DUSP1, DUSP4, DYNC2I1, DYNLL1, DYRK2, EBI3, EDEM2, ELK1, ENG, ENO1, ENPP1, ENPP2, ENTPD1, EPHB6, EPS8L1, ERLIN2, ERO1A, ESRRG, EZR, F13A1, FAM120A, FAM184A, FAM234B, FBLN5, FBN2, FCER1G, FLNB, FLT1, FN1, FOLR2, FRMD4A, FRZB, FSTL3, FURIN, FXYD3, GABARAPL1, GALE, GALNT2, GFOD2, GLA, GLRX, GNPDA1, GOT1, GPR157, GPX3, GRN, GSE1, GSN, GTF2A1, HEXB, HIGD1B, HILPDA, HK1, HK2, HMGB3, HMOX1, HOXA10, HPCAL1, HTRA1, IL1RAP, INHA, INSIG1, INSL4, IPO13, IRF3, ISG15, ITGA5, ITPR3, JHY, JUNB, JUP, KANSL2, KDM3A, KEAP1, KL, KLRD1, KRT19, KXD1, KYAT1, KYAT3, LAIR2, LAMA2, LAMA5, LANCL2, LARP1, LCP1, LEP, LEPROTL1, LHB, LHFPL2, LIMCH1, LPIN1, LRRC1, LRRC32, LRRC42, LYN, MAF, MAGEA10, MAN1C1, MAP3K8, MAP4K3, MBD2, MFAP5, MGAT1, MICAL3, MID1IP1, MIF, MIIP, MINPP1, MKNK1, MORC4, MPIG6B, MRPL34, MRPS15, MRPS30, MRTFB, MS4A4A, MSRB1, MTSS1, MTX1, MXI1, MYO9A, MYOF, NANS, NCKIPSD, NCOR2, NDEL1, NDRG1, NEBL, NEK11, NET1, NEURL1, NFE2L2, NLRP2, NME4, NMNAT2, NNT, NPC1, NPL, NR2C1, NR2F1, NR2F2, NRCAM, NREP, NTRK2, OBSL1, OCRL, OLAH, OLFML3, ORMDL2, P3H2, P4HA1, PAAF1, PAM, PAPPA2, PARP6, PAWR, PCOLCE, PDGFC, PDLIM2, PFKFB4, PFKL, PHYHIP, PIK3CB, PKD2, PKIA, PLAAT3, PLAC1, PLEC, PLEKHA2, PLEKHA6, PLGRKT, PLIN2, PLOD2, PLPP3, POMGNT1, POP7, POSTN, PPL, PPP1R15A, PRDX6, PREP, PRKAB2, PRKCA, PRKCB, PRKD3, PROCR, PRRG1, PTPRD, PTPRR, QPCT, QPRT, RAB17, RAB25, RAC1, RANBP2, RARRES2, RASL11B, RASL12, RIMS3, RIN2, RMC1, RNF114, RNF126, RNF19A, RPP25, RUVBL2, S100A6, SASH1, SDF2L1, SDF4, SELENOP, SEMA4C, SERPINB2, SFXN3, SH2D3A, SH3BGRL, SH3GL1, SH3PXD2A, SH3TC2, SIAH1, SIGLEC6, SIK3, SKIC8, SLC16A3, SLC16A4, SLC19A3, SLC1A6, SLC20A1, SLC22A3, SLC23A2, SLC25A4, SLC27A2, SLC2A1, SLC2A3, SLC38A1, SLC4A3, SLCO2A1, SLCO4A1, SMARCA1, SMPDL3A, SNX17, SOCS2, SOD1, SPAG4, SPP1, SPTLC3, SREBF1, SSR1, STC2, STS, SYDE1, TACC2, TBC1D22A, TFAP2A, TGFBR3, THSD4, TKT, TLE4, TMEM131, TMEM140, TMEM168, TMEM45A, TMT1A, TPBG, TPI1, TRAF3, TRAK1, TREM1, TRIM14, TRIM24, TRPV6, TSLIG2, TTC23, TXK, USP9X, VAV3, VEGFA, VWA1, VWA5A, WDR55, WFS1, WLS, XPO4, ZC2HC1A, ZCCHC2, ZEB2, ZMAT3, ZMIZ1, ZMYND8, ZNF175, ZNF185, ZNF350
Column: pone.0132468.s003.xlsx-meta-signature-Symbols
Caption: A detailed list of the 388 genes and the corresponding statistics is shown in **S1 Table**  388-gene preeclampsia meta-signature.(XLSX)  Click here for additional data file

Genes (35): ATF4, CD38, CDH11, COL18A1, COMMD1, CREB1, CSF3, F2, F2R, GATA3, GATA4, HIF1A, IFNB1, IFNG, IL3, KDM8, KLF2, NCOA3, NCOR1, NEDD9, NKX2-3, NR5A2, NUPR1, PLAG1, PPARG, PRKCE, RAF1, RELA, SMARCA4, TGFB2, TGFB3, TLR2, TLR4, TSC2, WNT5A
Column: pone.0132468.s005.xlsx-pathway_analysis-Ingenuity_Upstream_Regulator_Analysis
Caption: the meta-signature are shown. A full list of all significant results is presented in **S3 Table**  Pathway analysis (all significant pathways).(XLSX)  Click here for additional data file

Paper: PMC4501668
